Paper: PMC2820456
Gene lists read by software from the paper's tables and supplementary files (Rummagene). Names were converted to human gene symbols, whatever the organism studied; row order is not kept.

Column: 1471-2164-11-26-S17.XLS-Additional_file_17-Unnamed_1
Caption: (-4.3 kb to TSS) and SEMA3B promoter (+2 kb to TSS) were described previously [**17**]  Additional file 17Genes tested for functional VDRE. Table of genes tested for functional VDRE in promoter regions  Click here for file
Genes (13): GAPDH SERPINB1 MTSS1 SEMA3B CYP26B1 TXNRD1 P2RY2 HBEGF LOX CD14 TRPV6 CYP24A1 AKAP12

Column: 1471-2164-11-26.nxml--Unnamed_0
Caption: Eleven transcripts identified in the microarray analysis as 1,**2**  RT-PCR validation of expression values from microarray analysis for selected genes in primary human prostate epithelial cells (hPEC), and LNCaP cellsGeneCYP24CD14TXNRD1IGFBP3P2RY2CYP26B1SEMA3BSEMA3FVAV3APCDD1AKAP12TRPV6
Genes (12): TXNRD1 APCDD1 CYP26B1 P2RY2 VAV3 TRPV6 IGFBP3 AKAP12 CYP24A1 CD14 SEMA3B SEMA3F

Column: 1471-2164-11-26-S4.XLS-Additional_file_4-Unnamed_2
Caption: Between 6 and **4**  Additional file 4GSA cancer computational genesets (c4). GSA cancer computational genesets (c4) significantly enriched in differentially expressed transcripts  Click here for file
Genes (71): BUB1B SERPINB5 H2AX TAL1 MAGEA9 RING1 MCL1 CD14 HCK MCM4 HMMR ATF2 CASP8 MKI67 TTK DMPK CASP1 RAD51D MMP11 CDH3 CCNB2 JAK1 PTX3 SMC2 EGFR RAP1B MMP1 MSN KISS1 CAMK4 STAT6 ESPL1 VAV1 CDC27 PRDX2 CCNA2 TIMP2 PTPRC RRM2 SNRK BUB1 CD1D ITGB2 SMC4 PCNA PTPN6 FSHR ICAM3 NOD2 TPT1 AQP4 SPRR1B CASP4 TNFRSF25 AIP CKS2 CDC20 KAT7 IFNA1 INPP5D MAGEA8 CD33 CCNA1 GSTA4 CENPF CD53 CDH11 CDKN1C PAK2 MAPK10 MSH2

Column: 1471-2164-11-26-S15.XLS-Additional_file_15-Unnamed_1
Caption: in both cell lines. 267 of these had a putative VDRE (see Additional file **15**)  Additional file 15VDRE containing genes, comparison with Wang et al, 2005. Comparison of VD regulated transcripts in RWPE1 to those reported for EB1089 by Wang et al. in SCC25 cells  Click here for file
Genes (640): NIPAL2 MAP3K8 TGFB2 GCNT1 FOSL2 ARHGEF3 PLXNB2 TLCD3A CMIP IFIT3 GLS SFXN3 SEZ6L2 DAPP1 G6PD CDC25A B4GALT6 TNFAIP8 SDR42E1 MSX2 MLF1 TM4SF1 TPST1 ZBTB38 LITAF KATNA1 MN1 LTBP2 ETV5 CARHSP1 FTH1 SCOC SLC2A5 NKX3-1 CPA4 PLEKHO2 ELAPOR2 KDM1A L2HGDH CRYBG3 SCAPER C9orf72 MYO1D ABAT ATF3 SNX24 NET1 DPY19L1 PDE7A PTHLH RNF19A ZFP36 CLDND1 STAU2 L3HYPDH FOXK1 IER3 PBX1 BLVRA SPRY2 LYPD5 LRIG3 LGR4 ST8SIA1 EHD1 NUP153 ERMP1 SLC36A1 DOCK4 SVEP1 GATA2 BNIP3 MMUT PCDH7 SIRPA KLK13 SERPINB6 PLXNA2 THRB CLDN1 CLTRN SACK1B BMERB1 GRK5 ETNK2 PDP1 SLC38A6 SEMA4B PTPRM TGM1 TMEM40 KIF26A PDE4B TGFA CPD TIMP3 DHFR PINK1 PABPC1L AKIRIN1 KLHL5 ARL4A S100A8 RP2 PRNP CEBPB PLA2G10 TCF4 CHST11 ASB1 LRRFIP1 FSTL1 INSIG2 VDR CASP4 RFFL SLC7A1 OSR2 PLEC CCN1 SMARCA5 LAMB3 RGS12 NGF EHHADH STON2 PNKD USF3 CDS1 CDK19 BNIP3L VEGFA MYLIP PPP1R1C SERPINB2 IQCB1 SCEL SH3TC1 LIPG NEXN ZNF318 OTULIN MFSD2A HOMER3 JUND SLC22A23 GASK1B NRP1 PPP2R3A DUSP10 LACTB2 SLC5A3 ROR1 C3orf52 TMEM156 GDE1 CEP350 DHRS3 VGLL4 SEMA3B TAOK3 CHST7 LRATD2 SPTLC2 TXNIP RASSF3 PTPRE EXOC6 PDCD6IP MMP3 TM7SF3 CEMIP RNF149 PTPDC1 DLK2 MAFB COL16A1 ZC3HAV1 ACAD8 HES5 PPP2R5A PARD6B SPRR1A ZNF641 CDA PCNX1 PTGER2 FOXQ1 PARP11 SH3PXD2A AGO2 MAMLD1 KIF3A RIPK2 PTPA HYCC1 FCHSD2 AKR1C1 DMXL2 SERPINB1 DOCK1 RAP2A PIEZO1 FAM110C NLRP1 KIFAP3 LRRC8C NUDT11 SNX10 ANTXR2 SDC1 SRPX SHE SCD5 DTWD1 SLC4A7 SLC45A4 SEMA6D SH3RF2 FAM107B NOD2 MEAK7 EPS15 MACO1 HS6ST2 CD14 FBXO3 SMAD6 MPHOSPH6 AMOTL1 PMEPA1 PPP3CA SCPEP1 SLC44A5 FNBP1L DNAJC3 INTS6L COLEC12 HIF1A FAS ARRDC4 GADD45A TRAF4 NRIP1 RPS6KA5 EOMES ZNF488 B4GALT1 CCND2 WWC1 ZNF114 GPR39 FOS KLK6 CHMP4C PPP1R12A ALS2CL ARHGAP5 DLX2 RABGAP1L SHLD1 SMIM3 STOX2 PNPLA8 CDR2L TSPAN2 RALGPS2 ITGB1 LDLRAP1 TOR1AIP1 S100PBP PAX9 TRIM6 RASSF8 CFL2 CTSD SGK1 MDFIC POFUT4 IGFBP3 DENND4C PDPN GREM1 ZNF638 RNF43 IRX3 LPGAT1 KCNJ15 IL4R FEM1B ARL5B EGR3 ARSI SNX30 CNKSR3 HR PDZD2 PMAIP1 PTPRZ1 SP100 COL4A1 SLC1A1 EHBP1 SLC44A1 RNF2 CLASP1 DTX4 UPRT ZNF185 IL1R1 FOXO1 MECOM SMURF1 PADI3 ATP8B1 TDRKH FUT1 CCDC93 MMP1 BMP2 PTPN1 ZMAT3 SEMA3F CCDC88C CBLB SLC7A8 MRPS12 SPAG1 SDR16C5 CCDC121 LACC1 ASPH ITPKB KRAS STEAP3 LGALS8 ZNF165 PAK6 TRIM56 CYP2S1 CYP26B1 SH3KBP1 VAV3 NAV1 ANKMY2 GAB1 TCF7L1 SQLE MAFF ADD3 SLC25A4 USP6NL RUNX2 GCLM RUNX1 TMC6 CYP24A1 DAB2IP SOX9 NEFL ADGRF4 STOML1 TCEA2 CLASP2 CPNE8 YARS1 CYB5R2 GALNT18 MTUS1 ABHD3 GDPD3 SLC30A1 SMAD7 EVI5 CBX2 ABLIM1 TRIM38 EHBP1L1 DUSP5 SEC14L1 MINPP1 IRS1 ATP9B ZNF462 SERPINB13 SNRK GEM LMCD1 VAMP4 DENND10 CASK TRIB1 P2RY2 TXNRD1 EIF5A2 FBLIM1 TRIM24 SWAP70 ERRFI1 HCAR3 TINAGL1 CAPN7 AGAP3 RABGGTB SLC43A3 MELTF COL1A1 ALOX12 TAF1B DNER NIBAN1 MOSMO BMP6 USP25 ARL2BP TSC22D3 LOX SYT12 GRB7 SIX2 CRLS1 KCNS3 SOCS2 LARP1B DCBLD2 ST3GAL6 LYN CASP1 PLLP EDN1 ORC4 PGM2L1 TRIM2 FUT4 RNF39 PTGS2 UBLCP1 S100A3 FRAS1 HIPK3 MYCL CSRNP2 SAXO6 MXD1 SLC46A1 PODXL SOS2 LFNG JUNB TMEM158 EGLN1 YPEL3 CITED4 PDE2A KSR1 KCTD12 CDYL NR3C1 KDM1B IRX4 CALML3 DOCK5 KRT16 BAIAP2L2 PFDN4 NAV3 ACADM TRAM2 SREK1IP1 SCAMP1 SOX4 ANKRD10 MMD EHD4 PTK2 WDSUB1 GLUL MIB1 DGAT2 HBEGF FGFBP1 JAG2 MICALL2 IRF1 PSMC2 G0S2 FCHO2 RTN4R CCNG2 ZKSCAN7 SSH1 BIVM PALLD SH3PXD2B SH3GL3 ABTB3 PIK3R1 PKD2 NRP2 SPATA2L STK39 ABCA1 SNX9 WSB1 RIPOR1 CDK17 ZSWIM6 LBH TNFRSF21 TACSTD2 MPHOSPH8 PIK3CA PTGER4 AIG1 GRHL1 L3MBTL3 TMEM79 RAB11FIP1 KITLG KLF11 CLMN BKGD MCAM MAPK13 SGPP2 INPP4B NPR3 SYNC GOLM1 CHIC2 ACKR3 ZNF697 RNF145 ANO10 GIT2 PLEKHA2 AKAP12 PCTP RTL10 AKR1C3 DOCK11 TXNDC11 CLEC2D FZD1 OASL ANOS1 ESR1 CST6 SNX4 PTAFR ARHGEF28 RIT1 ZC3H12C CAB39 TRIM23 TCEAL1 PRICKLE2 TSLP GK5 SERINC2 SYDE1 CA2 ULK1 CPEB2 TNFRSF10D MAGI1 USP40 HSPG2 ALS2 MALL CD46 WDR36 CRISPLD1 SGMS2 POT1 BAIAP2 LYPLAL1 ARHGEF16 APCDD1 MITF ZNF664 WNT5A CLIP4 RAB3IP ETS2 ATP2C2 MYB ADRB2 NHS LPAR6 IFIT2 SH2B3 CREG1 RPLP2 FAM20C TUBA1A CLCF1 CXCL14 BBS10 OXTR PEX3 OLR1 IRAK2 ZNF275 TPBG HIVEP2 LRRC58 SERPINB3 SNCAIP CHST3 TSPAN5 GCH1 FOCAD RAB11FIP2 IFIT1 FLRT3 RHPN2 SRGAP1 ARHGAP10 SLC37A2 ALCAM NUP62CL KLF4 MTSS1 BIRC3 SNX18 ABHD12 RGCC RNF185 TMTC2 EFNB2 CXADR IL1RN TIMP2 MCL1 DAPK1 DENND6B CYB5R4 TRIP11 CDC42SE2
